Paper: PMC10104878 (part 6 of 99)
Source: Rummagene, which extracts columns of genes from supplementary tables. Genes are given as human symbols even where the study used another organism, and not in the table's order.

Column: 41419_2023_5788_MOESM3_ESM.txt--Unnamed_21
Caption: on five independent GBM expression datasets for all the human TFs [33] (Supplementary Table **S2**)  Supplementary Table S2
Genes (1052): KLK8 ZNF585A OR1A1 TTC23 ZFP2 MIA3 PNO1 NOTCH2 HDAC1 GRM3 ZHX3 TPP2 FBXL8 ABHD14B XPC IQCC NKIRAS2 RNF38 ATXN1 DLX4 B3GAT1 MBNL3 KRT15 HNRNPH3 ZNF408 PLAAT1 NOTCH3 YIPF4 ZNF701 CPLX1 TNFRSF8 DOP1A RAI1 FBXO46 KIF3A PGLYRP2 CASP8AP2 IL27RA EMC8 PPP5C ABR DDA1 VRK3 HTR1A ARHGEF11 PAX2 PRSS27 NOX1 MED21 CCDC186 ZNF761 LOX ZNF611 UBXN7 OVOL2 KCNJ5 CBLN4 IGSF3 IL6ST MSLN OR3A2 ARSJ SALL2 NOL4L KIF21B TAS2R1 KCNH8 DAP3 ZNF697 CLPTM1 MGA CDX1 VPS8 STOX2 CIMAP3 CACNB4 MMP23B HIC1 GABRP ADGRG7 KRT5 FES SPATA6 CRTC1 EVX1 MXI1 SOX2 YLPM1 HIP1R PIGC LSM1 ADGRL1 BTNL3 ING3 NOX4 ART3 PLXNA4 HAUS5 SOX18 POLA1 SRARP E4F1 IKBKE YRDC MARK1 NT5M SLC13A1 CFI SERPINA10 GARIN4 PNKP ZNF254 TRPA1 ZBED4 TRMT11 INCENP ZSWIM8 KIAA1586 H2AC20 USP20 SLCO5A1 TUT4 VIL1 IQCE C7orf25 COL5A2 STAB2 CTSS POU3F2 RSRC2 RBM12 GRK4 ESPN SUN1 DMTF1 NPR3 CLGN KCNN3 FUBP3 ISL1 PCDH11X WTAP GTSE1 EXD2 ELFN2 CACNA1E ADAMTS3 DNAJC14 ART4 PTCH1 BAAT PFDN2 RAB26 BRCA1 NRIP2 HDGF ZNF223 EXOSC2 MZF1 NADK TNNI2 ESRP2 BICD2 ZNF117 PABIR2 ELF3 BHMT PRELID3A MGAT5B ZSCAN18 CEP152 EVI2B JADE1 FABP2 ZNF638 NFKB1 WDR41 RPA1 FAM32A MMP25 SACK1A SH3BP5 TNR FRYL SLC17A4 FGF22 SFMBT2 ALPK3 CHKA CCDC136 S100A14 SANBR ATP5MC1 GTF3C5 ENTPD5 LDLRAD4 TMEM127 NANS ARHGEF7 GDAP1L1 DDC CHMP5 GJA3 TMPRSS15 GNAS KDM4B CARD16 RBM25 ASH1L MISP ASPG UTF1 SH3TC1 AHDC1 PMEL ELAVL2 PCBP1 TOP2A GNG8 PLCL2 PROX1 SPN ZNF100 PDE4B MVD RIC8B RDH16 ENAH B3GALT5 DAXX ESAM GABRA6 MED25 ID4 PRMT2IP ABCC2 ZNF180 MRE11 CRK BTC MAP1S DZANK1 CCDC50 DLX5 SOX12 CD58 SMC2 SMO FICD CYFIP1 PCYOX1L DTX4 ZNF232 ALPI CDKAL1 CITED2 FGB PLAUR CYTH3 ARHGEF1 CD180 ADAM11 CKS1B PRPF38B QSER1 IFIH1 MAP4K5 TRIM2 FCRLB SMPD4 MMP10 C1orf116 NRBF2 TPSD1 ACSBG1 AASS NR0B2 LAIR1 LGALSL CDKN2A ESCO2 HOXB3 ZNF184 ACSM1 OR5I1 EPHB2 ZMIZ1 SHANK1 HAUS3 GGT6 COIL ACSL4 WDR59 RHBDL2 DUSP15 MTNR1B ZNF428 DEF6 PPP4R3B PDE6G NFIC GID8 CSAD RTF1 SNX33 AFDN PRDM12 MATCAP2 SEC14L3 APOA5 PKLR ZNF17 NCKAP5 CACNA1I ZNF415 CLSTN3 GRIN2D YY1AP1 AP2A1 OTUD4 CEP126 KLHL22 GAPDH RFC4 MAP3K15 GRHL3 HDAC5 ZSCAN26 ZNF10 CTNND1 ZNF530 FAM9B SLC37A1 ARHGAP4 TFF3 RFC2 SPAST USP1 PLCB3 TAF15 FAM86B1 CALY ZNF320 SCNN1A HMGB3 JAM3 HTR2C PPRC1 RAB11FIP5 CLEC4M CTSB SLC6A2 SPHK1 CRY1 EPS15L1 PAK4 GFRA1 RPGRIP1L NF1 TET2 KDM5B PKIA ARTN ZNF227 PIERCE2 GPKOW HES1 C1RL LRP3 GNG4 THAP2 DNASE2 F2 CHRM4 PCM1 CSE1L DNMT3L RAE1 ACAD8 CYP2A13 TXLNA DDX19A CST1 BCORL1 GMPR CDC14B TLCD3B CD248 ABHD18 SPRY1 TESPA1 RING1 PDXK RAB22A CALML5 PATZ1 PUS7 PRDM4 EPRS1 ZNF432 TSPAN6 PACSIN2 ZNF12 DLGAP4 SHANK3 NR2E1 CDK6 B4GALT4 AZU1 FLT3LG ETV3 IL18 ACSBG2 MYO7B DST TNFSF12 LSR ARMC7 HOXB4 ATRX RDH8 THEM4 ZNF594 SERPINA7 DLK2 QKI FEZ1 SARS2 TNFAIP3 IFNW1 C1S ELP4 SLC39A6 BUB1B ZKSCAN1 CDH2 CLASP1 ZNF606 IGFBP5 KLHL12 LCN2 RASA4 ZBTB7B IGFBP2 PTPN23 GNS XIAP HOXD1 MX2 MACF1 TCF4 TAS2R19 JUN AFF1 ADGRA3 EDNRB ZNF501 KRIT1 WDR18 SUZ12 CSF1 IGSF9 EVL LTA4H ZNF396 COPE TFAP2A ZNF136 MTRF1 AVPI1 FEV ZNF235 CYFIP2 TLE1 DHX9 DCST2 IFT46 DIMT1 H4C6 OSBPL3 ZNF549 YJU2B KLRC3 GAREM2 BAHCC1 FOXN2 ZNF442 KPTN ZSCAN22 CDH24 PEAR1 PCDHB10 IL32 CDC42EP5 MCUB FASTKD3 RBM10 TOPBP1 NOSTRIN KRT7 CCDC88A TIMM44 ATP6V1H PLXDC1 ADAMTSL5 PAXIP1 UMODL1 ASPSCR1 PDE6D CPA2 CDKN2D KDELR1 BRIX1 DCTN6 NUP160 RILPL1 KAT8 ZDHHC7 RALGAPB P2RY2 ZNF510 DCAF16 IL17RD GADD45B PKNOX2 HOXA2 CLDN7 GPS1 RFXANK TSPO2 IRGC RANBP2 KLB ARID3B ECHDC3 CHRNA6 ZNF208 P2RX2 NSMF STC2 FOXRED2 ACSM3 NOG EBF3 NUTM1 DLX2 IGBP1 PRR30 SKAP2 DCUN1D4 PFKL VPS16 ACTN2 ECH1 RBPJ RAB32 KRT86 ATOH1 ARID5B LST1 RIPK4 ONECUT2 SEMA6A TFAP4 JRK SYNGR1 AGR3 OLIG2 DUX1 SERPINH1 KANSL1 KRR1 PDIA2 CTIF UBE3A ARL6IP1 NFAT5 MDGA1 HYCC2 SOX11 CRX NR2C1 BGN POLG2 CHST4 DLG5 CCER1 H3C1 SUCLA2 EID2 PPT2 SOX9 SH3GL3 HOXB9 PTER FOXN1 BRPF1 MIA DYDC2 ICAM2 HIPK1 MAGEL2 PARP8 BCLAF1 MAFG HACE1 SMAD9 GGH CIRBP TP73 ACP2 LONRF3 ZNF134 NUP37 FOXS1 WNT1 HELZ HNRNPDL KIR3DL3 GNA11 NABP2 PHF20L1 ERCC3 PIK3CA ZC3H11D CDK7 ARHGAP31 DIAPH3 ARHGAP33 SLC30A9 ZNF675 CEACAM1 PCP2 TIMM9 MTPAP RALGAPA1 ZBTB11 DEFB1 PGBD1 HNRNPH2 GAS1 FZD9 NEUROD4 FAM53B RBM15 KNDC1 PLLP ZNF528 NFIL3 MYO3A ZNF85 PARP16 CELA2B HOXC8 RAP2A CNTNAP2 CLDN9 PMEPA1 ADM2 SETD5 PSMA3 MCL1 LGR5 USP16 NAGA ZSCAN16 CHMP1B ZC3HAV1L TNFRSF1B SMARCC1 KIAA1614 KIF23 FXYD6 CEBPE MNS1 PBX4 GBA2 ZNF20 CHD8 GPATCH1 NKX2-8 ESYT3 TMEM45B EIF5A2 GDF3 CREB5 IFFO1 TRIM69 ZNF221 LRIG2 SLC35A1 SLC15A3 BPTF MYO10 ZNF358 INAVA FEZ2 CNPPD1 WDR89 RBM12B SUSD6 PLAU KBTBD11 LIPG VSX1 DENND3 RASL11B GTF2IRD1 AKR1D1 PYGM CUL3 USP21 RSF1 ESRP1 HDHD5 GTPBP8 CCNT2 UBP1 ATXN2L KLHL5 VIM ELOVL2 PPP2R5E AP2M1 SNAP23 GP1BB CCDC33 HADHA NR5A2 SLC35E1 RNASEH1 KRT4 PKN3 RPL39L AMELY ALDH7A1 ADAMTS15 CCL3 NOTCH4 KRTAP1-5 PLCL1 GJA1 GADD45A SNX16 MRPL11 ZBTB35 HBP1 HEY2 PYCARD TRIM21 CXCR3 CABP2 PCP4 PKN1 SIRPA MYH2 SLC25A27 MIGA2 KANK2 ASGR1 PTPRC BCAN RENBP OR5M11 CRYBG2 AVPR1A TRIM24 CMTR1 ELMO1 DHX40 TEC FGG TBKBP1 PIP4K2B NACAD MSC TNKS EXO5 CDC25A FSTL1 HAND1 SPC24 MAFB SYNE2 TRAK1 OTUB1 CARS1 ZNF212 BAZ2B GCG LIG3 NSUN6 LAPTM4B ZNF557 ELOVL4 PAXBP1 RHBDF2 KERA LMTK1 GAST RETSAT KRAS KLK5 TIGD7 CDH6 MED20 MLNR PDIK1L HOXD11 C6orf136 ZNF14 SATB2 SLC39A14 PEX14 SNX1 PPDPFL GCN1 C3orf62 TNP2 ARNT2 PPL SAE1 SULT1E1 MYH13 MSH6 TGOLN2 TAS2R16 HS3ST1 SDCBP CYP2A6 RNF207 NLGN1 SSR1 ZNF423 RCN1 PPARD PREB CENPI TAX1BP1 PUM2 CMC2 FRMD4A FBXL12 DTX1 ZNF609 CCDC110 MORC2 CAVIN3 SSBP3 TPM2 TAF5L RHOB TGFBR2 ADRA1D FAM171A1 CEP44 MRS2 STMN3 BLK POLR3F MEIS2 SNRNP27 MCM3AP IL1RAPL1 ZNF461 BCL6 SUGP2 KDM3A RBBP6 ADPRS ZNF419 SLC22A7 FAM241A MAGED4B GYS2 LGALS9 SMAD5 RELA SP4 EMP2 VAC14 THSD7A ZSCAN9 CD79B PFKFB3 CFLAR R3HCC1L PRC1 SMARCB1 SIPA1L1 MN1 CHD7 CXCL14 VRTN CAMTA1 SLC50A1 FRMD4B SPTLC1 SH2D5 RAB21 SACM1L COA5 HOXD3 E2F6 STMN4 CARD11 GAA RBPJL MIDN TRIM28 AGTR1 ZNF682 ZNF572 GSK3B PDE1A DUSP4 FGFBP1 ZNF655 ZNF383 FNBP4 UGDH GPR183 NDUFS2 SNCB KRT32 ZFP37 ZFP64 KIF16B GPR6 AQP6 NR5A1 GABRA2 H2AZ2 CFAP47 U2AF2 LBR COL6A1 SASH1 CEP295 ZNF627 ANKRD30A ZNF124 CDH17 HMGB1 GGCT PHF3 FGA HSF1 MUS81 PGBD5 LRRC20 DAPP1 CSF3R LIFR NOVA1 MDN1 SLC1A4 SAP130 SLC39A1 PURA LUC7L2 RWDD2A SUPT7L PPP3CB SIRT2 SSX1 LILRB2 BEST2 ATRAID QTRT1 HLA-DMA PNCK DRAP1 H2AC13 CAMK2B SLC4A8 CCNL2 TTI1 ASTN2 SPEN TSSK2 RRP15 CEBPD BANF1 FAM193A KCNQ2 DPH5 ASAP3 PROZ GPATCH2L EDDM3A PPP2R1A DDX49 ABCA4 ESF1 SAFB RRBP1 TRIP10 PLOD1 ALG13 COPS8 PON2 PPP1R21 ADAM28 FEM1C SKA2 FGD1 FOXO3 PIPOX TNN SERTAD1 CYP4F2 ZNF544 HLF ZNF222 EXTL2 DAGLA POU2F1 ZNF146 ZNF107 CBLB AP2B1 ZBTB3 DPYSL2 IFI35 BOD1 SRRM2 DAB1 ACAN RORC OTX2 CSH2 CSTA DHX16 MTMR6 NONO MED24 DMWD ATP4B TBC1D2 MFF ZNF225 FNDC3B PLCB4 TUBE1 ZC3H15 CLIC3 CKB EIF3A PTP4A2 EGFL7 GATA1

Column: 41419_2023_5788_MOESM3_ESM.txt--Unnamed_22
Caption: on five independent GBM expression datasets for all the human TFs [33] (Supplementary Table **S2**)  Supplementary Table S2
Genes (1061): PDIA6 RHOBTB3 CIBAR1 PRR15L SRY P2RX2 EDEM3 RNF185 ZNF140 C1orf116 CCL4 DYNC2LI1 RASSF8 MOB1A INTS11 CNIH1 CEBPA KDM2A DSCAML1 BMS1 PTN PRUNE1 MDM4 INPP5F SUCLG2 HYAL2 ZEB1 WNT1 COL9A1 SNTB2 LIMCH1 CEP250 HSPA6 SNAPC2 DOHH OR10G2 UBOX5 ZNF74 TMOD2 ATP9B LRP6 APPBP2 CDKN2AIP TOP2A PPP1R10 HOXB6 LOX NAPEPLD H2BW2 TSPY2 CPSF4 B3GNT3 CSE1L ZMAT1 GGA1 CCDC38 SLC52A1 C9orf43 PLA2G2D ZFP69B GNA12 MYO1F AGTRAP NDRG2 ZNF43 ARHGEF10L GPR107 TMPRSS15 AGBL5 PPARA ABI1 CHRNA4 GP1BB BTG4 PIPOX MARCO SMCHD1 OSBPL3 ZFP36 SCLY TAC3 DGKZ ELN NIFK MICU1 MAP4K5 DSC3 IGFBP6 SOX10 HNRNPH3 WARS1 PI4K2A SAMHD1 EMP1 IQCF3 HUNK ZNF573 PDCD11 ARL1 CTPS2 ITGB7 DNAJC8 UBALD2 PTGER3 SUGP2 GNB2 IL18 MTMR3 DKK4 BEST2 RGS17 IQCE USP21 ZNF462 EPHB2 KLK3 PROKR2 CHRNA2 DHX38 NOL4 BMAL1 HOXD1 EIF5 TARS1 CLCN7 G6PC1 EEF2 PALM ROBO1 ADRB3 TCF3 MPRIP OSGEPL1 OMG AHRR CYP1A2 NUP153 ZNF473 NOTUM ZNF630 KRT14 CYP2D6 EGR2 FURIN DDX3Y CCKBR DSE TSFM KDM4B ERI3 ZRSR2 BHMT UBE2S SETD6 GTF2I APOL6 ADRA1D EN2 SOX5 SPEN ESRRB RPS27A ZBTB35 ZNF391 ADGRL3 LRTM1 AUNIP HES1 PCOLCE2 GRM1 CELF3 BTAF1 VPS13A CPNE2 SOX9 ARHGEF10 BMI1 HLA-DMB GRIN1 DOCK7 MED1 PAX7 SLC35A3 FASLG CRYM ENTREP1 TRIM15 CLDN9 PRB3 BRD8 SCNN1A MAU2 PRPF40A EVPL PTPN12 XPO7 NUP62 ZNF135 ZSCAN31 ARRDC1 POU2F1 MTHFSD CRABP1 DLGAP5 FGF21 EXTL2 TFAP4 PPP1R14B PHIP MTMR9 EIF2B3 ERBB4 DCAKD FADS1 PAX2 BRD9 PPP4R1 MAP2 SNX2 DOLPP1 PCDHA1 SALL3 CXCR3 NUTF2 FEM1A TGFBI JHY ZBTB24 SYNE4 GPRC5A ZNF419 ENTHD1 ZNF773 MIER2 RPAP1 GPA33 ZNF45 SLC1A4 UNC119B PACS1 ABL2 PELI2 LAG3 ST8SIA4 PCDHB2 PLAUR CTSA ATP4A VIRMA CIROZ SLCO1A2 ZNF507 PIK3R3 ARFGAP3 PRRT3 TMEM168 RNF111 ZNF576 ADAM20 CD55 BBC3 ZNF175 ZNF606 UAP1L1 HOXC9 DNA2 NXT1 FDCSP MYO1B CBS HMBOX1 DDX11 KDM6A AFDN MCM8 BCL6 REEP2 ZBTB20 COG3 U2AF2 ZNF223 APOH ARID4A KLHL25 HSPBP1 GBP2 COLEC10 RBCK1 EIF5B B3GALT1 ACP2 MYH6 ANKFY1 TJP3 MAP3K15 HOXA2 DGCR6L FBXO28 KYNU MAP3K10 KLC4 CXCR5 RNF207 NUP188 TNS3 SLC16A2 KIDINS220 ZNF578 HOXA3 RPS6KA2 CCNO LAIR1 SLC14A1 CACNA1E HAUS5 B4GALNT1 ZNF224 NPLOC4 ATAT1 ZNF665 RBM12 RAB34 ZBTB8A TMED1 HOXC6 ADGRF1 SMURF2 RSPH6A COIL FSTL4 CENPL MED13 MID1 ACSM1 EID2B CRMP1 PRG2 H4C2 LIX1 NKAIN1 LILRB3 GRIK5 SGCD CERS4 SYNE2 PODXL2 MRPL12 RPL3L CSPG5 PRDM2 CNR1 SIKE1 RCOR1 ZNF493 HAUS3 EML2 FZD7 ME1 AKAP13 PLCE1 ZNF813 RAB11B SPI1 GALP CCDC198 GTF2B PLXNB3 ALPI MMP21 NDC80 ZNF318 SHC3 ZNF292 NUB1 LYPLA1 DMAC2L FOXJ1 ASH1L MUSK FANCD2OS UBXN7 OXA1L NFKBIA SEMA4G ZNF85 EPB41L4A CSF1R C1QTNF9 ZNF160 TUG1 CXCL14 DHX35 ADGRL2 PIK3R6 AKAP8 PRPF39 AGO1 ZFP2 SEMA6D LEMD3 UBAP2L MTARC2 LTN1 ORC1 FCER2 FMNL1 MRPL48 BNIP3L RNF6 NOC4L ZFP14 HES2 AEN CBLC SOAT2 NIBAN1 CELA2A PRKD2 FBXO44 POLG2 CIC JRK TREML2 IL4R SOX2 ENTPD5 GMEB2 CHCHD3 FOXS1 ELF3 COLGALT1 ERG UBE2K ZNF510 LRRFIP2 CRYBG2 RORC F2 ASCC1 ZNF100 SLC25A2 KIF5B TLK1 GAB1 HOXA4 BRD3 PAN3 KDF1 TMEM40 GRIN2D BRD1 PIK3R5 PRODH2 GPR137 ZNF254 QTRT1 ARHGAP27 CDH12 CDC34 KLHL23 N4BP1 KIF20B AKIP1 TRPC4AP ZNHIT6 GATA4 SPHK2 ZNF696 MANEAL TERT TRMU MARK1 PGBD1 AMBN SENP3 HTRA2 ITSN2 UTS2R BCL6B EPHX1 RPF1 TCF7L1 ZNF281 PITX3 CCNT2 ZNF607 PRDM12 MATN4 GNGT1 C3orf52 GNAL GOLT1B FBXL12 CA3 TADA2A LLGL2 CEPT1 VPS13D SLC6A4 CFAP410 CACNB4 HSPA1L SRSF2 ZNF92 NDST4 BRMS1 ATF3 PTPRZ1 IRF2BP1 DBNDD1 SLC8A1 H1-10 MAP3K1 OR1E2 RFXANK USP10 MED17 GEM GABBR1 ZMYM6 ZNF329 DNMT3B MAGEF1 TSEN2 CHD4 TIGD7 DDC A1CF CDC20 PHF21B RUFY1 MMS22L DGKE IGF1 LETMD1 ADAT1 STAT6 SLC35E2B ADAMTS15 ARL8B HS1BP3 RAB11FIP2 NLGN4Y TCEAL4 COL20A1 ARL14 GPX2 DENND2A ZNF662 KDM1A FUZ OR10J1 ARMCX1 PGPEP1 ZNF410 MAPK13 JAK1 CTAG2 CAB39 NUP42 KLHL22 PHF3 E2F1 KCNAB3 USP7 PLPPR2 GP2 GNL3 CNGB3 SERTAD3 SCRN3 OMD TET2 RBM10 KDELR2 ZNF263 RAB3GAP2 VCL AP2B1 CCDC97 ZNF549 TWSG1 ESRP2 SOX4 TTC28 ZNF10 SNX5 GLYATL1 ZFP37 GADD45G HAS3 MOSPD1 GSC UNC45A SH2D3A TUT4 TMPRSS6 ALCAM ETF1 ZNF211 VPS72 INPP5E PEG3 ITM2C EGFR NFRKB ITGB1 ZNF304 ARF1 PFKFB3 MTF1 SLC5A5 SIM2 PTCH1 KIF1A HNRNPC CEACAM19 UBE2I TIMP1 CLN8 TIPE1 VEZF1 GIPC2 THSD7A CCND2 SRPK2 NAP1L3 TRAPPC10 HMGB3 SFT2D2 CRK ZNF571 RABEP2 HTR1B IL1B AHCY GAK VSX1 ALPL HEG1 SUPT3H MGAT4C NDUFA7 BCL9L TNNC1 ARK2C CYLD XPO5 TAS2R5 GPR150 SLC38A6 ZNF22 CHI3L1 DOCK11 AARS1 ZNF226 CDHR2 CDK5R2 IL17D ZNF649 ZNF180 BCORL1 CPLX3 APP TLE1 FABP1 COL4A2 PGLS PI4KB MAGEA9 SKP2 DDIAS DYNC1I1 LACC1 SPAST GLUD1 CYFIP2 MDK KRT2 BAZ2B DDX41 FCGBP FOXC2 ITPRIP ATCAY ZNF875 ZNF287 ZSCAN16 ZNF527 CCM2L NGLY1 PRP4K CTSK BCKDHA PLEK KIAA1958 CHD9 HDAC2 ITGB8 IL16 TAF4 OGT FCN1 ZNF208 SLC7A5 STIM2 CAMK2N2 KLK1 H4C5 ZNF430 PAGE1 SOX8 CSNK1E OSBPL7 PCMTD1 FMR1 F2R SYNC EZH2 KCNK13 TNPO3 H4C8 LURAP1 HIP1 LIN28A REN SCAPER BCAT1 PCOLCE HLA-E ATP8B4 PDZD8 SLC38A1 SPDEF NCOA6 HOXC8 RHOG PCDHGC3 ARHGAP19 ANGPT4 RAMAC CYTH2 GID8 TGFBR3 ZNF117 TIPARP INTS7 CCT6A ZNF500 GTPBP8 PKP1 WDR44 SERPINB3 NFKB2 GTPBP3 ZSCAN10 ZNRF4 THOC1 SDCBP AMDHD1 ZNF471 CENPI TH GFI1B HYAL1 NXF3 FGF5 PFAS MIB1 SLC2A4RG ATAD3C SNX16 EIF2AK3 SOX11 ZIC3 SEC24A LMO7 USP4 TPCN2 WIZ ZNF75D NHLH1 SRSF10 PRR4 ANXA2 TMEM222 GHR RIF1 PPP5C TIGD1 HBZ GADD45GIP1 CRX TAS2R10 ITPRIPL1 CERT1 ANKRD17 MYO5A RAPH1 TGM3 HLF ATF2 GNA15 PLPP6 HNRNPUL2 INTS5 POLR2I LRRN2 CACNA1I FBXO17 RAB5B MTOR PREP LUC7L3 NF1 CCNJ BCKDHB NR2C1 CALML5 PAQR4 ZNF347 SULT4A1 CELA3A MED12 STK17A SELENOT GDF9 NTF3 ZNF638 MFAP5 EMB HLA-F S1PR4 RXRG AHSG NPAS3 CHD7 PRSS12 EEIG1 KIAA1549 GPR171 NUMA1 BARX2 DRC3 SERPINI1 LUC7L EPHB1 NOTCH2 PRKACB EXOC2 JAM3 A4GALT FGFBP2 PDLIM2 MMRN2 HMGB4 DNTT RNF186 LSMEM1 STRC PARS2 SP2 SRRM2 CDH24 FAM9B SZT2 PPY EPB41L5 EML5 TAPBPL MEX3C MICALL1 PAXIP1 ZNF587 CHAD GH1 ZCCHC14 DHX40 IFT70A PCSK7 LDLRAD4 TOP2B SGF29 PPM1B MEX3A KLF12 GYPB HOXC4 CDKAL1 TFAP2D NAMPT CCNL2 RASSF9 BZW1 TGOLN2 CHL1 HOXA10 MUC5B PRPF18 CLEC14A KLF11 PPP1R14D MX1 BPHL C8B ELF4 JAKMIP2 F13B NOL8 HIF3A GATAD1 RACK1 ZNF17 FOXN1 DGKQ ZNF416 COL5A1 C2CD5 FUBP1 RANBP6 CEP135 APOBEC3F PDE4C POLD3 LHX1 ZNF217 ALG12 CLIC3 FAM219A ZNF155 MAGEC1 SSX7 TRIM38 DDAH1 CHRNA3 FANCI GRIP2 OSTN ZNF136 IFIH1 LPCAT4 HIPK2 IGFBPL1 ZBTB26 DUS4L GH2 ADGRA3 PSME4 VDR STARD8 FGB ALDOB AXIN1 HAP1 PSMF1 VNN1 PTOV1 SAP130 PBLD HERC2 ZNF141 POU3F2 ADARB1 DLL3 SPIN3 MEF2A TRAPPC14 ARHGAP35 BOD1L2 PRKCA GLRA1 ZNF112 EPHA10 NTN3 DLL1 PDE6C HCLS1 SHOX2 MBL2 MGAT1 BCL7A OTUD3 HDX WDR83OS PTGDS PINK1 BRD2 PTGIR PIGQ PNMT DLG5 COPS3 TPM3 NAT9 ZNF154 POMT2 EMP3 PIK3C2G DEDD KLHL5 NDUFS3 ANKRD24 CDKN1B MARCKSL1 SCP2 GALM HNRNPR RALGPS1 ATP1B4 TM4SF5 TREM2 COL16A1 FGF19 EVX1 TUT7 KRTDAP HOXB5 PCYOX1 FGA NHLRC2 ADAT3 PRSS16 NOD1 LUC7L2 IGFBP2 CNIH2 CAND1 MAZ NKX6-1 CAND2 MALT1 PTPN4 MEOX1 EMSY HIRIP3 PTCD1 RSRC2 SEPHS2 TBX21 ARHGAP29 PHC1 TRAPPC8 KCTD3 NRG1 WDR87 SIRPA ADRB2 ZNF184 TPST2 ADAMTS1 ATP8A1 KRT80 NDUFB11 ADAMTS9 ADAMTS7 SPAG5 MYT1L POFUT1 DLEC1 GAS2L2 YTHDF2

Column: 41419_2023_5788_MOESM3_ESM.txt--Unnamed_23
Caption: on five independent GBM expression datasets for all the human TFs [33] (Supplementary Table **S2**)  Supplementary Table S2
Genes (1057): ZMYND11 NETO1 IFIT3 G2E3 FBXW4 E2F1 MAGEA8 C4BPB PDS5B KIDINS220 ARHGAP42 WNT1 VTCN1 COMP B3GNT3 IL1RAP CASK LIFR NANS MPST CASR CDH16 IKZF4 RIN3 NSUN3 GFRA1 STAM RFC5 ANKS1B MYL5 MMRN2 ALDH3A1 SERPING1 SLC1A6 FOXA1 EPHA7 LIPF CD70 PLS3 GCN1 NOCT DGKZ ARHGEF26 NFIB KYNU HOXC8 NUP205 SIDT2 TPBG ZFPM1 CRTC3 CSTF1 DGKQ BMP3 ALDH3B2 RFXANK AQP2 VIM ZNF134 MAP3K7 LETMD1 NBL1 PRPF39 EXOSC8 ZNF587 CS CLDN17 GATA2 MAGEC2 LARS1 PRDM12 DDX11 PRR14 GADD45G NFKB1 CAMK2N2 ANKH ZFX HTR3B SHPRH MKLN1 SLC22A7 HOXD10 FAM222B ARHGAP33 CLIC1 ITGAX TOP2B RBFA SNCAIP COPS4 FARP1 TRAM1 HHLA1 SETBP1 ZNF223 XRCC1 RIC8B TBXT TOP2A PSD LRRC1 APOC4 SUPT6H ZCCHC8 TTC23 HIC1 NXN BBX FGA ZNF181 DOCK7 PPP4R1 ACAD8 GOLGA3 CTNND1 INAVA CHST1 SEMA6D KDM3B TM4SF5 AFF3 FOXB1 CYP2D7 FAM135A CACNG6 DBT TLE1 TBC1D5 ALB RPP14 ALDH1A3 ZNF554 FGD1 TBK1 SOX9 PTPRO PROS1 TPX2 CELA2B DCLK1 PPP1R18 CHRNB2 TAFA5 ASAP3 HLA-DQB2 HOXC10 PNRC2 ASPSCR1 UBE2Z UGT2B4 FSCN1 PPP2R1A RBMS1 MAB21L1 C8A DAO RFX1 ZCCHC3 FCRL2 IL18BP EN2 GBE1 NUMA1 TMEM131 TRA ALG12 IRF8 HES2 FAM78A ZBTB5 COX6A1 HIF3A EMSY PUM1 DESI2 KDM2A BCL2L11 STAT3 PODXL2 SULF2 POLB PPFIA1 RTL10 LARP1 OAZ2 DEPDC5 UBAP1 ZNF350 KIAA0408 LRRC2 SLC66A3 MS4A12 PHYHIPL PHLDA1 OR2S2 ZNF177 DCAF5 THNSL2 RPL3L CSMD2 AAR2 NAA50 HOXB6 HUS1 SUCO NAB1 BPTF GRIK1 XPNPEP2 CHD5 GPRC5D ASCL1 SH2D2A SNX5 OGN OSTC PPM1B PTN CDC42BPA CEACAM1 PROSER1 JARID2 NKAIN1 DYNC1I1 PHYH TNPO1 ACAP1 MSLN PLEKHG6 KIAA0040 PHLPP1 ERF RNF170 KLC2 RALGPS2 RAB32 CCDC38 BUB1B CORO1C SLC35G2 CABP2 GAL3ST3 ZNF586 HSPA4 PEG3 ESRP1 MPZL2 SLC5A1 PLCXD3 PNN PRKD1 NPAS3 EIF5B ZFHX2 NAA10 DEDD ZNF789 GRIK3 KCNQ1 CAB39 PABPN1 ABCB1 ZNF155 RPS6KA5 TFAP4 KRT7 ZSCAN9 ZNF107 MYH13 PHLDB1 CNR2 FANCM AHDC1 PITX3 ZNF140 FRY USP8 IGFBPL1 PKP4 SNX12 PJA2 CA3 SCAND3 RYR1 MTA1 EVX1 ZNF418 ROMO1 RUFY1 UMPS CBL SLC6A11 SEL1L CFAP20 SKA3 LRP6 CRYBG2 TRIB2 PSPN ATXN2 ANKRD17 MKI67 FMO2 GINS4 ZNF232 ZNF148 ZNF225 NEUROD2 CSTF2T WWC3 RRP1B FNDC11 FOXA2 COMMD10 ADGRA3 RFX2 CDH22 DNAAF2 CDK5RAP1 CEP76 OXSR1 FLNA ZFP30 TPSG1 STAC3 ANKS1A HOXA5 VAV3 CDSN FBXO5 DORIP1 SLC12A6 ATP2C2 ESR1 RPS5 MYDGF CSNK1D QSOX1 DESI1 PRKACA TOM1L2 CH25H ALG13 NOL4 FAM53C SLC35E1 SERPINH1 ASB13 COX6A2 AZU1 POLG2 MECOM FGFR2 RIPOR2 GJA4 CEP152 REV1 CELSR3 QSOX2 RBM8A NOTCH2 CCAR1 OSBPL8 CLDN9 ZNF566 ARMCX1 ZNF197 CFH DUSP21 ATP2A3 NKIRAS2 UGT2B11 ADAMTS12 TRPV4 CCSER2 DPEP3 SAP130 SIM2 ZNF549 UQCC1 GFM2 SF3A3 CHRNA4 STAG2 MAPKAPK2 ARFRP1 UNC13D DNAJB1 TRIM26 MESP2 PCDH18 CYLD SYNJ1 CSTF3 PGR CIRBP ZNF646 ICAM1 OVOL1 CTTNBP2 LIME1 CREBBP CARD8 DLX6 PEBP1 GLI3 PAFAH1B3 PPIL6 AHNAK2 ZNF43 ZNF160 TEAD1 ZNF318 PTPRC ZCCHC14 AFF1 HTR2B TDG NAXE PTPRS TAX1BP1 HMGN5 ARID1A B3GNT2 CUL2 IQSEC3 MED13L ARHGEF5 ZNF236 IL7R LY6D AMER2 CAPG ROBO4 NPHS1 GPRC5A NOSIP HEXIM1 MAN2B1 MTNR1B NCOA6 SLC39A6 USP21 SACK1C GLIPR2 NRAS EPB41L4A ARTN FOXF1 PSENEN CDC25A CRTC1 CASKIN1 EHMT2 APOC3 SLC39A7 ZNF707 MMP17 CXCL11 DSE SLC1A5 CAMTA1 GSTA4 TRIM33 SMARCD1 MARCO ARRB1 PFKFB3 TULP1 MZF1 NDOR1 REN ZFP37 ESPN KLK11 USP47 HSDL1 EMC2 B3GAT3 CDK17 DCLK2 GARIN4 PUM2 SLC6A7 FXYD1 SF1 TTC22 GRB7 TSPAN12 ORM1 HDGF CORO7 ANGEL1 ZNF44 ZNF675 RTCA PPDPF KPTN RBFOX2 NOP56 CLIC3 BCLAF1 KHSRP PATZ1 KIF11 PKNOX1 DMP1 CCNT2 FAM107A ADGRG1 SCML2 MXI1 ARNT2 GRB10 POLR3GL ALDOA ITGB1BP2 AMER3 MYD88 SLC25A36 KPNA5 SNRPA BCOR SPRYD3 ITGA9 TSPAN9 WDR97 AGER HEXIM2 VPS37D ZC3H11A TOP3A ABCC6 PRC1 C3orf52 SH3GL3 DIS3L NASP NR2C1 CHD7 SOX2 FGF17 ASXL1 ART4 TEAD4 PLXNA2 CYP2F1 AGO1 BFSP1 ECI1 SMCP ERCC4 SCRIB ERICH1 MYT1 FASTKD3 PAK3 ALOX5 MTHFD2L HOXC9 ZNF345 SLC17A1 TP63 CHD4 ZFP2 SMS FAM9C GPX5 ENOPH1 TRRAP SRP72 SMIM29 NUP153 DOK3 TLE2 BAMBI ZNF772 IL2RA INTS9 GLYATL1 CATSPER2 SOX4 BAALC GPD1 USP42 TMEM161A GOLM1 DNTT FMR1 IPMK VPS45 ZNF24 MGAT5 RPH3A OTUD6A CARS1 CEP250 EIF4A1 ZNF121 KLRC2 OTUD3 KLRG2 NRIP1 OR51B4 MIB1 UBE3B KIAA1958 EPHB2 RBM42 ZNF254 ADNP PPP1R8 SLC7A11 ZNF200 ANPEP NBPF20 CRTAC1 TRIM28 ZNF473 ZNF320 RABGAP1 PREP NKX3-2 MAML2 ADIPOR2 SP4 ANXA2R PPP6R1 ZNF227 CFI PDK4 BIN2 RAB25 SHOX2 CDCA8 A4GNT GYPB TCAP ZNF26 GBF1 SGPP1 GNG4 STBD1 KAT6A CALD1 MAPK3 EDRF1 LFNG JRKL MTMR3 SLC22A11 ZNF606 RBM27 ZNF426 ZNF211 VEZF1 ARHGAP27 LGALS3 SLC7A2 UNC50 PLA2G2D THAP9 ZNF180 C20orf141 RAB40A PLAGL2 ESYT1 RPRD1A KIF23 COLGALT1 PRODH2 GALNT14 UBE4B MMP11 SRSF4 WAPL CCDC71 KATNAL2 MAGEA3 CALML6 COX19 MRM2 PHC1 CD46 MRPS28 SPRY4 TENT4B PHIP CKM SHCBP1L SPSB1 GP1BA BLTP1 DDN ACOT9 GPR143 VPS72 MTCL2 TNPO2 UPK3A CSF3R CD7 NID2 AP1M2 OSTF1 AVP ZKSCAN4 NUFIP1 ARMC9 PDCD5 SATB1 BCL10 PPP2R5B FCGR3B ZNF329 ATAD2B MYCT1 APPBP2 EMILIN2 NDUFB7 ACD LRRC8D NR1D2 ADNP2 SHROOM3 KLHL1 MAP4K3 HGF CETP MED12 BRD4 DDX6 FGB SLC6A2 MYOT THBD CSTA MRS2 CSMD3 FAAP100 NIPSNAP2 KMT2E HOXC6 GTPBP8 RPL5 ZHX1 AKAP5 CDK6 RSF1 B4GALT2 DUSP9 SOS1 IFT54 SLC22A23 PDXDC1 ORC4 AMPD1 KDM4A IRF4 CAMK2D PGF COL17A1 GLB1 GSK3B C19orf53 RRBP1 SUV39H2 MICU1 RPGRIP1 ZNF571 ENDOD1 ARID4B PWWP2A TEX47 ZNF512B DDX46 FGF6 MOGS TCEAL5 TOR3A ZNF235 LSAMP FAM89A CSF2RB HUWE1 ACSM3 DPYSL3 LY6G5C ARHGAP35 ZIM3 HERC2 TMEM121 FAM163A ATP2A2 HOOK2 ZNF146 ZNF547 ISG20 PDCD4 ZNF491 ZNF334 SPATA25 BRMS1 ZNF780A MAPK6 SSBP2 FLT3LG ZNF273 PRIMPOL KANK3 FOXG1 ZNF14 RAB11B ATP5F1D BCR RFX3 IQCK NADK RIN2 SNTA1 NDUFS6 GPATCH1 RBM24 SDHD OTULINL PDE7A SERPINA7 HS3ST3A1 STRN4 SFXN2 INHBC TM6SF1 OR2G3 ADGRL2 COG3 MAB21L4 RBM22 ZNF529 ZNF84 NR2E1 IGSF9 EPB41L1 COX4I1 SELPLG RNF26 CAMTA2 VPS16 CBARP ZNF500 NOL3 LCT DDC ZNF446 RNF43 POLM MAFF OTP NPAT ZNF292 ADH1C SLC4A3 PAGE1 FAM47C SPTA1 SENP6 CDH24 DUSP11 PARD3B ANKRD27 RAF1 VEGFA AOAH IL23R APTX SCN1A FOXO3 MYH3 TMEM169 ZNF521 ARPC2 FLI1 TRIM9 SUGP2 CYP11B1 TRMU SLCO5A1 SPPL2B FOXC2 PKLR PFKFB1 ZNF117 TCF3 POFUT1 TCERG1 ZNF383 MAP10 CCDC172 ATG2A COL5A2 EVA1A ECT2 SERPINB4 KCNAB3 HSD17B14 PHF11 HAS2 RPL13A OS9 ADM ZZZ3 AMBN RNF216 FOXN1 H1-5 ADHFE1 BICRAL TENT2 CCT2 ZKSCAN7 DNTTIP2 LAS1L CRHBP TAF15 CBLC ANOS1 TNFAIP3 KIZ PDSS1 TTI1 VPS26A ZNF502 DUSP12 ALLC OR1L1 HOOK1 CRMP1 LAD1 MDC1 H4C1 ATP5F1A SETX FES HR MRPL42 VRK3 PDE7B NEDD4L GPD1L UBA1 ZNF112 GCA CPLANE2 NCAN WARS2 KIFC1 PAF1 KCNH2 SLC12A3 AKT1 PDPN SIDT1 DNAJA2 C1QTNF1 ILF3 PDE9A KCNMA1 VASP ERP27 GSK3A RAPGEF1 DENND2A ZNF461 HNRNPDL FBXL15 PTPN12 CD2 PARD6G MED13 TPSD1 GPR153 MCL1 TAF5L FBXO9 B3GNT7 AP2B1 JAG1 SNX27 REG3A MIS12 KIF27 FGF4 BACH2 DGKB ADAM32 IL12A ITGB2 FGD5 PLEKHH3 CD1B TPD52L2 RLF ANKRD36B GABRQ FNDC7 H2AC20 L3MBTL1 ID2 TTC21A TFAP2A RFPL2 ZBTB11 NTSR1 MRGBP SPI1 BIN3 HOXD8 HMGN4 EPHA4 MCUB SCNN1A AMN DAZAP1 COA4 KLHL13 ETV6 PAX2 DNM2 QTRT1 CBLN1 GARRE1 NAA11 NDUFA5 KRT37 B4GALNT4 HMG20A PDE6C ADAM20 FBXO17 HNRNPD GRK2 VPS33A MYOF VARS1 GP6 PAWR MNAT1 NONO GJA8 ZSCAN16 TIMM44 MEN1 TEX10 TCF21 DTYMK MTPAP TRIM23

Column: 41419_2023_5788_MOESM3_ESM.txt--Unnamed_24
Caption: on five independent GBM expression datasets for all the human TFs [33] (Supplementary Table **S2**)  Supplementary Table S2
Genes (1057): AURKA MAPK4 NR3C2 SNX2 CYB5R4 MOG CD70 MIA2 PTCHD1 EVI5L CDCA2 MAPK6 CLIP2 SNTG2 ZNF576 MAFK IL38 DNTT TMEM45A PLD2 PKP3 SMIM29 MAP2 ZNF530 PRKAA1 OR2F1 AK5 FZD7 P2RX7 PRUNE2 ZNF568 CELF1 F3 FLI1 SPTBN4 MAGI2 PKLR NR3C1 TRO PTPN6 COL2A1 NUTM1 SLC9A2 ISCU ZNF665 MIDEAS ABCC9 KLK1 NEIL3 ACVRL1 ZNF136 BRD2 RBBP6 ACYP1 HOXC9 ADAMTS3 TOX4 AMDHD2 PIP4K2B BNIP1 UNC119B SMPDL3B LRRC40 SEBOX DDN GSK3A PPP2R1A CRYAA DNMT3B SLC22A7 RRM2 KYNU PRB1 DIPK1B TREM1 ZNF287 GPR137C CLCA2 PLA2G12B PIK3CD KRT5 BMP1 HSP90B1 SURF2 PRRC2C NASP MSLN PPA2 FAM47C KLK13 CPN1 HDAC5 SH2D3A LIPT1 DENND5B DPF2 NT5M U2AF2 SUPT6H C11orf68 CIMIP4 SQSTM1 CHD9 MSC CSPG5 SOAT1 CEP76 CRMP1 PLEKHF2 SLC23A2 PFN1 KCNK12 GEM DENND1B WDR45B PABIR3 KDELR2 DRD4 DENND3 AVP RELN MAP4K3 SKIDA1 SYNE2 PTK2 IRF7 GMFB MARF1 ETV4 BASP1 NOP53 RPL3L P2RX2 ZNF195 CEBPG AMH UFD1 CTDNEP1 MSL1 ZCCHC8 PARP2 TBC1D2 DNAJA4 CSRP3 CDK11A TOPORS HORMAD1 TMEM255B ZZZ3 DLX1 TADA2A ZNF211 ACACA ZNF550 CARF ZNF83 RAB11FIP1 NR2C2 ZNF570 IFI44 POLR3GL SOX4 HNRNPDL FOXJ3 ZNF525 GDAP1 PAGE2B PRDM12 PRTN3 GINS1 DDX1 GPATCH1 LRP6 CA7 AKAP7 ZNF84 ZNF117 TTI1 GNS CARD16 CASKIN1 ZNF320 ACSM3 POGZ SIDT1 YBX2 ZMYM4 PLAGL1 PPP1R12B TRIM33 EFEMP1 CRYBG2 YBX3 GRIA2 MAP4K5 TSEN34 DHX57 HOXD11 SMCHD1 HSD17B12 KLHL23 EIPR1 VASH2 CTNND2 CACNA1I HOXB3 RYBP CCNJ PATZ1 CHGA NUP42 PRR15L MNX1 HNRNPR RBM24 RAB6C C2orf42 PPFIA2 CHST4 ELF3 SOX18 TNR CAST MYT1 MMRN2 SNX5 CTBP1 TLR6 TGOLN2 EVC2 F2RL3 NT5C3B INA NCOA6 RCBTB2 ATP13A2 CYB5A NUP37 RPH3A CPXCR1 GPSM2 ZNF222 GPBP1L1 GALNT4 IFT140 SLC6A7 ZNF189 AGXT SOX9 ATP4A BDNF TEX10 BRD8 ADCYAP1 LCK CRTC3 TTYH1 GUCA2A REPIN1 ASAP3 ENTPD6 MNMIP1 POLR2I GDPD2 QSER1 CLEC7A ARL14 BOP1 ENDOD1 GAL3ST3 ART1 SYDE1 FRMPD3 MED13 GPANK1 MGAT1 PCGF2 N4BP2L2 IFNB1 UBE3B CDC50B ELP4 DCUN1D1 HOXA7 HOXB7 ZKSCAN5 ECE1 ATP8B4 NPC1L1 PDE7B TAX1BP1 PHC1 TCF3 MVB12B GPR171 CA5A MMP26 E2F7 DPYD KCTD5 HEPH WRNIP1 GOLM2 PRSS55 ABHD4 TNNI3K LMX1B HCN3 PTOV1 FLRT1 KIAA0825 FAAP24 RRBP1 KRT6C SS18 ZNF677 TOGARAM1 GLMN TMEM80 BSPRY ERCC3 ANXA4 BRD7 KRT75 CELA2B PCSK5 ANXA2 JHY ZBTB5 PTPN21 PTPRM PIGP FAH ATN1 GPRC5D ZBTB37 CPB1 CGA RAB5C SREBF1 ANKRD17 RPL18A EPAS1 CFI C1QTNF1 ATP7A ZNF358 NOTCH1 ADCY9 PCGF6 ACAD8 PER2 PSMF1 GLDC TBXA2R MT1B ZNF592 MACF1 BHLHE22 ZNF177 CAPS2 FGB KNTC1 ARHGEF10 RS1 BHLHE23 VANGL1 SLC30A2 PRPF38B MAGI1 POF1B FKBP4 ABO ZNF441 NFIX ZNF558 IMPDH1 ZNF337 ID3 TICAM1 MYO1E DESI2 IL5RA TSPO2 ZNF524 DZANK1 LCN1 NOCT TRIM37 UBE2R2 GCC2 RAPSN SPRR4 NDUFA2 FUT2 KIR3DL1 CCDC102A PNPLA2 PIGL PCLAF DPEP1 TGFB3 HSF2 MYLK2 ATAT1 SRCAP ZNF606 OS9 HOXD1 SERPINA6 CEBPE TFCP2 LSR FGF11 SNAPC4 PRXL2A NPAT SUZ12 NLGN3 OBI1 RNF180 ASPM BRD3 PRAME MGAT2 BAHCC1 CDK12 PAFAH1B3 MFSD12 STK11 MIB1 HNRNPC EPB41L5 STARD13 RFC5 MTNAP1 NIPBL BPTF FBXL12 GOLGB1 SLC17A2 DGCR8 ZNF419 PIPOX TAF1 RNF44 GPR17 TCF21 MAU2 IL36G KIF3B HP1BP3 ZSCAN32 SOX13 LIMS1 DOK5 UNC93A USP49 CYCS ACVR1B SLC16A6 LYN GSX1 SLC35F4 E2F3 RAD54L2 EXOSC2 SUPT4H1 NR0B1 IFI30 TRPM6 ADAMTS12 ANKRD36B TRIM22 TP73 FOXA2 KRR1 CLIC3 FGF19 SLC6A1 TMEM184A PPM1E ALKBH2 NPAS3 MRGPRX4 ZNF85 ZNF426 IKZF2 ING4 EZH1 CSNK1G1 ZFHX4 IL32 TENT5B TCERG1 COX10 PPP1R12A FUT9 PARP6 MIOX EMSY KRT15 ANKRD11 APOC2 MSH3 SUPT5H TPCN2 CSK GPATCH8 TLE3 CALY ABCC1 ZNF141 HNRNPA2B1 ALX4 OTP HCST OSBPL7 ADAMTS2 MUC16 RNGTT MYH2 ARRDC1 MANEA TRIM21 ALDH7A1 KLRC3 WDR82 CMPK1 AKR1D1 DCP2 GTF3C2 SLC37A1 PGBD1 DGCR2 YY1AP1 NPRL3 BGLAP QTRT1 IQCB1 ZNF132 RDH8 YWHAE CPOX CBX1 SIX2 GTSF1L PCDH8 PIK3R5 DTX2 FCRL2 NKX3-1 CHD7 MAML2 ZNF775 ZC2HC1C ZNF587 TOMM20 SNX16 TPD52 KLRC4 PCSK7 GPR88 HGS DUSP18 FOXE1 PRRC2B DGKG GDPD1 ZNF548 CAV3 DQX1 FAM20B ZBTB34 SLC7A7 ZNF35 KDM4A AQP3 ERC2 TCIM NPHP3 CDIPT STRA6 GSDMB RBM45 ITM2B ATP10A COX6A2 SLC26A6 PNRC1 TPM4 MED1 CEACAM3 TTC28 NUPR1 BCS1L POLDIP3 PFKFB3 ATP1A4 FARSA ACY1 HS3ST3A1 RFC3 KLK14 WDR77 GPHN DNAJB2 OSGEPL1 XPO5 CYP4X1 NFXL1 SEL1L LIN9 CCDC93 RARA MIER2 ANKRD10 MAP3K4 RAD17 GNG4 CSF1 RUVBL2 SLC27A5 APBB1IP NUP88 ING3 EDC4 CD302 ARNT2 GIMAP6 SPAG5 SP100 KLF5 H2AP GTF3C1 APBB1 MTF1 AIPL1 HMG20B PTPN11 ARFGAP1 SNRK SSTR4 DAPP1 MARVELD3 ATG2A BFSP1 SFPQ ZNF671 KNG1 EGLN3 TAF4 TSR3 KLHDC8A PRPF8 CENPT AKAP8 DIAPH2 SULT1E1 ATOH1 KRT20 SLC6A4 CCNT2 ASXL1 DCLRE1C EPN3 GFRA4 HYAL1 IFITM1 VIPR2 IRF2BP1 NOL10 FLYWCH1 ZNF575 LEMD3 NAV2 TCF12 NELFA MVP RHBG KIF14 ADGRL1 CEP89 MED13L LRRC41 ID4 ZNF121 STIM2 NRG1 CASKIN2 FBXL16 CNTLN ART4 GUCY1A1 KRIT1 KATNA1 TAF1C BCL7A KLF6 GSTO1 CDSN ACTL8 YTHDF3 S100A11 HIVEP2 PCIF1 GAMT DAPL1 TIMM44 SFTPB ALOXE3 HRH3 AUP1 EPO ICE2 SPNS2 SLC22A5 TSC2 NAMPT ZNF383 DPP3 DUX1 CETN3 DNAJB1 MACROH2A2 PARS2 VPS52 RBP3 ERLIN1 ELOVL2 TGM3 RHOA MMP14 GRAP2 DNAH9 SIAH1 NME6 PLG MEOX2 ITGB8 BHMT HNRNPA3 FBXL5 SNRPC PANK3 DGKD CSHL1 CD1D HEXB SF1 BCL7C TRRAP MAPK8 SLC7A10 SOX12 TIGD5 MASP2 PKP1 MTF2 ATXN7L1 NRBP1 CERS4 CTIF NCOR1 SLAMF8 ARSL MRPL28 PRP4K TRIB2 AGR3 GJA3 HBEGF CHCHD7 PLCE1 CDC34 SUGP2 CCR1 CRTC1 AGBL5 LARP1 PHF20 FOXN4 MEX3A FEV GLUL TSPAN12 GOLT1B TOM1L2 SOX5 CDC25C PRKD2 MTUS2 SETD7 BCLAF1 ZKSCAN2 PCGF3 COL17A1 ASH1L SLC16A2 GDAP1L1 POLR3B CRACD EDNRB NEDD9 EHMT2 ACAN ABCG5 ZNF124 TRIP10 INTS6L BRME1 COL21A1 ACTR8 NUCB1 CA1 ARHGAP5 CHRNA4 STX11 HOXC6 STIP1 ESCO2 IKZF3 PTGER1 BTNL9 FOXC2 HOXA1 TRAPPC2 SMAD6 FOS CEBPB FSHB CDC50A ECEL1 TP53I11 RBM25 MTHFD1 KLHL25 CD7 ATP2A1 SUN2 PDXDC1 TPSD1 DMWD LYZ EWSR1 POLR1F SYT10 MAD2L2 DPT GPRC5B PEAR1 MBD6 ARTN SUPT16H PAIP2B FADD JUP CENPH RAI2 VWA5A RNF139 ZNF8 CYP21A2 CCDC68 UBR2 RTL10 SLC27A3 RHOBTB2 CCDC7 EPCIP GTF3C3 ATF7IP2 BTC TJP3 DEPDC1 COG3 YWHAH SOX21 RBM39 GOT1L1 GNE MNT CHD2 ZNF507 LRRC61 VPREB1 CDH2 CLPS PPM1M AKAP8L FCRL5 MARK3 ZNF175 KRT32 ERCC6L ONECUT1 TBL1Y PHACTR3 ZNF573 USP3 FMOD ZNF543 SPATA6 SOX2 NARS2 CHMP4A B3GNT7 TSKS SPOUT1 HIPK1 FYN PI4KA HOXB1 ERG GRIK3 ATP5MG POLR1D TMED1 ARHGEF5 CABLES2 NLGN4Y FLT3LG FOXN1 RFX3 EP300 ABCA4 PDCD5 TMEM190 CNTFR CUX2 KIF1A ZNF112 PRG2 ALDH3B1 KLHL18 RAB2A STX16 ZNF14 L3MBTL4 KRI1 SGCG ACAD10 CORIN SLC50A1 LUC7L PCDH18 NXT2 ZNF572 NUP153 ZNF254 BTBD2 C19orf44 RNF38 PRX KATNBL1 CENPI FAM120C ACSBG2 ELK1 MPZL1 ZSCAN16 LDLRAD1 CRHR1 HNF1A PNPLA6 HIPK2 AHCTF1 HLX ZNF266 ZNF134 SNAPC3 CEP170 CEP112 NFIA KIF1B CYP17A1 MICAL2 COL19A1 ZNF571 SP4 CDKN3 TPD52L2 TMEM26 OR11A1 ZSCAN31 NFIL3 SPRY1 EVX1 THAP10 OTUD3 PA2G4 KRT222 LPAR2 DRC8 DDR1 GPS1 GNA15 SELP MAGEA9 PZP C8B PPP2R5B GPR4 LOX MOGAT1 ALOX15 DICER1 CFAP65 ZNF160 ZNF484 TMPRSS6 PEX26 RNFT2 DNM3 TOR1AIP1 RASSF8 ZNF451 MED30 SMNDC1 MYOM3 CSDE1 TEAD1 ZBTB35 GALK1 MLLT10 NOVA1 TLK2 SPATS2 SBF2 ALG6 EDN3 REG3G CPSF3 TULP1 PFAS ZNF235 HOXB6 FEN1 RAD23B ZNF302 CA3 HOXC8 LUC7L2 BCL6 SEC23B ARID1A STAM2 HGFAC ZNF169 REV1 ZNF253 ZNF432 RORA BCOR PCF11 C1orf54 ZBTB21
